Paper: PMC5075577
Source: Rummagene, which extracts columns of genes from supplementary tables. Genes are given as human symbols even where the study used another organism, and not in the table's order.

Column: fphar-07-00388.nxml--Modeled_UGT
Caption: Table **1**  Homology modeled human UDP-glucuronosyltransferases (UGTs) and their template structuresUGT1A1UGT1A3UGT1A8 and UGT1A9UGT1A9UGT1A9 and UGT1A10UGT1A10UGT2B7C-terminal domains of UGT1, UGT2A1/2A2, UGT2A3, UGT2B4, UGT2B10, UGT2B11, UGT2B15, UGT2B17, UGT2B28
Genes (5): UGT1A1, UGT1A10, UGT1A3, UGT1A9, UGT2B7
